Gene lists read by software from the paper's tables and supplementary files (Rummagene). Names were converted to human gene symbols, whatever the organism studied; row order is not kept.

Genes (6): GAPDH, CDK6, E2F1, PCLAF, CDK2, PTTG1
Column: 41419_2022_4635_MOESM1_ESM.docx-1-Genes
Caption: at the Xinhua Hospital affiliated to Shanghai Jiaotong University School of Medicine. See the **Supplementary Material**  Supplementary Material

Paper: PMC8873510
